Paper: PMC9280198
Gene lists read by software from the paper's tables and supplementary files (Rummagene). Names were converted to human gene symbols, whatever the organism studied; row order is not kept.

Column: fphar-13-917329.nxml--Gene
Caption: manufacturer’s instructions. The primer sequences (Tsingke Biotechnology Co., Ltd, Shanghai, China) were shown in **Table 1**  primers for RT-qPCRSCD1ACACAELOVL6PPARαNR1H3FASNSREBP1cChREBPAMPKCPT1αDGAT2MGAT2ACO1ACLYLPKGAPDH
Genes (10): ACACA ACLY ACO1 DGAT2 ELOVL6 FASN GAPDH MGAT2 NR1H3 SCD
